Source: Rummagene, which extracts columns of genes from supplementary tables. Genes are given as human symbols even where the study used another organism, and not in the table's order.

Genes (9): MIF PAX7 GLB1 CD68 FUCA1 MRC1 CD86 GAPDH CDKN2A
Column: nihms-2130944.nxml-Table_1-Gene_name

Paper: PMC12764366
